Paper: PMC7131892 (part 86 of 222)
Gene lists read by software from the paper's tables and supplementary files (Rummagene). Names were converted to human gene symbols, whatever the organism studied; row order is not kept.

Column: NIHMS1554664-supplement-Sup_DataSet_4.xlsx-GO_ASD_AB-Unnamed_32
Genes (136): ABCG8, ABL1, ANGEL2, AP2A2, APOE, ARL2, ATP6V1E1, BCL2L12, BIN1, BMPR2, BTBD3, C10orf71, C1QBP, CARD11, CBFA2T2, CCR6, CD40, CDC25B, CLP1, CLTC, CLU, CNGA1, COLQ, CTNS, DAB2IP, DDX25, DGKG, DHX30, DSTN, DTNBP1, E2F1, ECM1, ECT2, EIF2AK3, ENDOV, ENO1, EP400, EPHA4, ERBB2, EXD2, FCER1G, FCGR2B, FKBP8, FN1, FOXA1, FRMPD2, GATA2, GHRL, GLRA1, GNAS, GOSR1, HAP1, HCN1, HRG, HSD17B4, IFT54, IGSF9B, IL7R, INPP5K, IREB2, ITGA2, KALRN, KCNA7, KCTD17, KDM5B, LAG3, LBP, LDLRAP1, LGALS16, LGI4, LHPP, LPIN3, MACIR, MACROH2A1, MAP6D1, MAPKAPK5, MDM2, MIER2, MLYCD, MSH4, MYBL2, NADSYN1, NFATC2, NKX2-5, NLGN1, NOLC1, NOP53, PABPN1, PAQR6, PARK7, PARP1, PASK, PELI1, PGAM1, PIP4K2A, PKD2L2, PLK2, PPP3CB, PRKCZ, PSD, PTP4A1, PXN, RAB10, RANGAP1, RAP1A, RNF34, RSPO2, S100A10, SALL1, SEC24C, SENP6, SEPTIN4, SMARCD3, SMO, SMPD3, SNW1, SPEF1, SPTB, SPTLC1, SRPK2, SSU72, STAT3, STOML2, TFRC, TGFBRAP1, TPI1, TRIP11, TTBK2, VTI1B, WDPCP, WHRN, WNK1, XCL1, XPO1, ZDHHC17, ZFYVE21

Column: NIHMS1554664-supplement-Sup_DataSet_4.xlsx-GO_ASD_AB-Unnamed_33
Genes (135): ABCA12, ACOT8, ADH5, AFDN, ANGPT2, APOA1, ASAH1, ATP11B, BPGM, CALM1, CAMK2G, CARD11, CBLC, CD226, CD40, CDH2, CDKN2A, CHCHD10, CHP1, CHRNB2, CLOCK, CNGB3, COPB2, CRTAC1, CTSA, CTTN, CYP3A4, DAB2IP, DDHD1, DDX25, DEFB118, DGLUCY, DIS3, DUSP3, E2F1, EIF4E2, ENO2, EPB41L3, ETV5, EXO1, EYA4, FBXO44, FCGR2B, GATA4, GDPD5, GPI, GSAP, GSK3B, H4C16, HCK, HDAC1, HNRNPC, HSD17B4, IFNG, IL12A, ISG20, KDM3A, KICS2, KIF14, KIF16B, KIF3B, KLC1, LARP6, LAT, LFNG, LGALS9, LILRB4, LMO3, LRRK1, LXN, LYN, MACROH2A1, MAGOH, MALT1, MAP2K5, MAPK3, MEIOC, MLYCD, NES, NFE2L2, NFKBIA, NLRP3, NRG1, NUP98, OLFM2, OS9, PABPN1, PALM, PARD6G, PARK7, PINK1, PIP, PLCH1, PNN, POMZP3, PPM1A, PROX1, PTK2B, PTPRE, RASA1, RDX, RIMKLA, RNF139, RNMT, ROCK1, RSAD1, RSRC1, RUNX1T1, RXRA, S100A7, SAFB2, SEC23A, SEMA7A, SLC35C1, SLC8B1, SMG6, SNX24, SOD1, STRN, SUMO1, TAF6, TBX21, TERF2, TG, TGFB2, TRIM59, TXNL4B, VEGFA, VPS29, VTN, WNK1, ZDHHC18, ZMPSTE24, ZNHIT1, ZNRF3

Column: NIHMS1554664-supplement-Sup_DataSet_4.xlsx-GO_ASD_AB-Unnamed_34
Genes (131): ABCG1, ACP4, ACRBP, ACTR5, ACVR2B, AKT2, ANO2, AP3B2, ARID1A, ASCL1, ATP2B4, BAX, BHLHA15, BIRC2, BIRC5, BRIP1, BTBD2, CACNG7, CACNG8, CCR5, CD40, CDK5RAP3, CNP, COMT, CTSZ, CXCL14, CYP1B1, CYRIB, DERL1, DGKA, DKK2, DLG1, DLK1, DSTN, EPHA1, EPHA4, EPM2A, ERBB3, ERCC4, FERMT1, FGF9, FOXF1, FZD5, GATA4, GFAP, GNA15, GPBAR1, GPD2, GRIN2B, HINFP, HMGA2, HSP90AB1, IFNA7, IL6, INPP4B, KAT6A, KDELR2, KRAS, LATS1, LEF1, LGALS9, LHX3, LONP2, LOXL3, LPIN1, LRRTM3, LSM1, LYN, MAGOHB, MAPK8, MIER2, MMP9, MTMR2, MTOR, NFATC2, NFE2L2, NLRP10, NOS1AP, NOX4, NPM2, NRXN1, OPRD1, PARD3B, PFAS, PFKFB4, PGM1, PIKFYVE, PIP4K2C, PLA2G4C, PRELID1, PRKCA, PRPF6, PTGIS, PTPN1, PTPRA, PVR, RGCC, RPS6KA2, S100B, SDS, SEMA5B, SEMA6A, SERPINB3, SERPINB7, SET, SEZ6L, SHANK1, SHANK3, SIRT4, SKIL, SLBP, SLC18A3, SMAD7, SMARCA2, SMOX, SPP1, SPTB, SRP54, STARD4, SWAP70, SYNJ1, THBS4, TINF2, TJP2, TLE5, TMOD2, TOPORS, TXNL4A, UBA52, USP19, WDTC1

Column: NIHMS1554664-supplement-Sup_DataSet_4.xlsx-GO_ASD_AB-Unnamed_35
Genes (125): AACS, ABCA1, ADAM8, AP5Z1, APC, ARFGAP1, ARPC4-TTLL3, ASPA, ATG5, ATP2C2, BMAL1, CASQ1, CASS4, CCP110, CD81, CENPT, CHRNB4, CIITA, CLDN5, CRHR1, CRMP1, CRNKL1, CTNNB1, DACT1, DBX1, DDX5, DECR1, DHPS, DNAJC6, DNAL4, DUSP16, EFNA1, EGFR, FBH1, FBXO32, FDX1, FEZ2, GEN1, GOPC, GPI, GPR183, HADHB, HCK, HDAC5, HMBS, HOXB5, HSP90AB1, HSPB7, IFNA13, IL1B, IL23R, IL4R, INAVA, INTS1, IQGAP1, JAK2, KCNN1, KDM3A, KL, KLF5, KLHL12, KLRC2, LEF1, LHX2, LMNA, LTBP4, LZTS3, MAGI2, MATN2, NFIB, NOP14, NR4A3, NR5A1, NRP1, NSUN4, NUTF2, ORAI2, P2RX7, PARK7, PARP1, PDE4C, PEAR1, PICK1, PIK3R4, PLCD4, PNN, POLR2A, POLR2D, PRKAG3, PRKCD, PSENEN, PTPN5, RAB29, RAG1, RB1, REST, RNF8, SHANK2, SMAD6, SMARCC1, SMARCD3, SNAP91, SPG11, STH, STIMATE, STING1, STXBP3, SYDE1, TAOK2, TBC1D22B, TBX21, TGFB1, TLR4, TMOD2, TNFSF13B, TNP1, TRIP13, TRPM3, TSPAN32, UPP1, VPS13C, WBP2, WNT4, WNT5A, YAP1

Column: NIHMS1554664-supplement-Sup_DataSet_4.xlsx-GO_ASD_AB-Unnamed_36
Genes (123): ABCA1, ABCA7, ABL1, ACOD1, ADAM17, ANGEL2, ANXA1, AP2A1, APBB1IP, ARL1, ARRDC1, ASAP3, ATP2B4, ATP5PB, AVIL, BMAL1, BMP4, BMPR1B, BPNT2, BRAP, CBARP, CCR6, CDK4, CORO1A, CRAT, CRY2, CUL4A, DGKA, DHX35, DLG1, DNA2, DUSP4, E2F1, EIF3E, EN1, F2, FBF1, FGF21, FRAT1, GAPDHS, GATC, GNA11, GPR183, HADH, HDAC5, HIP1R, IFI16, IFNG, INHBB, KAT6A, KIF3B, KIRREL3, KLC3, KLF2, KMT2A, LEF1, LILRA2, LYN, MAPK8, ME2, MRPL34, NCOA1, NFATC4, NOP2, NUP107, PADI2, PALM, PARK7, PCDH17, PDCD1, PDCD6, PDE4B, PDPK1, PHF19, PIK3R4, PLEK, PLK3, PLXNA2, PML, PRPF40A, PTEN, PTPRJ, RAB11A, RAB33B, RAD51B, RAPGEF4, RFX4, RNGTT, ROS1, RPS16, SCN1A, SDSL, SEC23B, SELENON, SERP1, SHANK2, SHISA7, SHQ1, SIRT1, SLAMF6, SNCA, SOCS5, SPACA3, SPOPL, STX1A, SUMO1, SYT1, TBC1D1, TBX3, TERT, TGFB1, TGFB3, TJP2, TLN1, TLR9, TSC22D4, UBR5, VIRMA, WASL, WHAMM, XRCC1, XRN2, ZBTB16

Column: NIHMS1554664-supplement-Sup_DataSet_4.xlsx-GO_ASD_AB-Unnamed_37
Genes (121): ACTR3C, ACVRL1, ADA, AIM2, AOX1, APIP, ARIH2, ATP9A, ATP9B, BAG2, BCAT2, BRAF, CECR2, CERS4, CGAS, CHD4, CHMP1B, CLOCK, CLU, CPSF6, CSPP1, CXCL13, DICER1, DNAJA1, DNAJA3, DNASE1L3, DNMT3A, DTX1, EIF2A, EIF2AK3, ERLIN2, ESRRB, ETFBKMT, EYA4, FZD5, FZD9, GAREM1, GART, GJA8, GSK3B, HDAC2, IFT56, IL11, IL1B, IL22RA1, ITCH, KCNT1, KIR2DL3, LATS1, LGALS1, LRP1, MALT1, MAPK1, MAPK3, MARVELD3, MCM2, MEFV, MLH1, MRPS25, MSX1, MTMR9, MYF6, MYO1C, MYO9A, NCOA1, NLRC4, NOD2, NOS3, NR4A3, NRP2, NUDT21, P2RX6, PAK1IP1, PARK7, PBRM1, PDE6G, PFN2, PGF, PIK3CA, PLA2G3, PML, PMS1, PNPT1, PPARGC1A, PRKAG2, PRKCQ, PRPF6, PTPRB, QKI, RAB1B, RAP1A, RGCC, RPL6, RPS19, SART1, SERPINA6, SKP2, SLC2A8, SLX4, SMAD3, SNRNP70, SPR, ST20-MTHFS, STAC, STH, STX16, SZT2, TAF8, TGFB1, TICAM1, TNFRSF13B, TRPS1, UCN, USP33, UVRAG, VAPA, VILL, WNK1, WWP2, ZFYVE28, ZMYND8

Column: NIHMS1554664-supplement-Sup_DataSet_4.xlsx-GO_ASD_AB-Unnamed_38
Genes (114): ADNP, AIRE, AKT2, ANK2, ANKS1B, ARL2, ATP11B, ATP8A1, ATXN7L3, AURKC, AVPR1A, AXL, BSN, C7, CA10, CACTIN, CCP110, CEACAM1, CHKB, CHORDC1, CISD2, CLP1, COG4, CPT1A, CRNKL1, CTSZ, DAPP1, DHX29, DLX5, ERBB2, EVI5, F2RL1, FBXO25, GCK, GLI1, GOT1, GPRC5B, HELLS, HMGB1, HOXB8, HSPB1, HYAL2, ID1, ING2, JAG1, KDM5A, LGALS16, LPIN1, LYN, MAP2, MAPK14, MDFI, MFHAS1, MFSD2A, MSTN, MTCL2, MYOG, NFKB2, NFKBIB, NKX2-1, NLK, NME5, NRARP, NUDT21, NUDT7, OBSL1, OR1I1, OSBPL8, OSM, PDGFB, PELO, PFKFB4, PICK1, PIK3R2, PIP5K1A, PKD2L1, PLB1, PML, POLR1F, POR, PPFIA1, PRKCG, PRKG1, PTK2B, PTPN12, PXN, PYCARD, RADIL, RAPGEF1, RARG, RBBP5, RBX1, RP1, S100A7, SHISA6, SLC27A5, SLC2A1, SMAD3, SMCR8, SMURF1, SNX6, SORL1, SPRY1, SRSF9, STARD6, SUDS3, SUN1, TBX2, TCF12, TMOD1, U2AF2, XRCC2, YAP1, YOD1

Column: NIHMS1554664-supplement-Sup_DataSet_4.xlsx-GO_ASD_AB-Unnamed_39
Genes (111): AAGAB, ABHD4, ABTB3, AIG1, AKAP8, AKT1, AKT2, APBA1, APOA5, ARRB2, ASS1, ATF5, ATP6V1C2, BARD1, BBS2, C9, CACNA1C, CACNG1, CALCOCO2, CCR2, CD276, CD55, CITED2, CLASP1, CNR1, DAB2IP, DAG1, DAPK3, DCTN6, DHX8, DICER1, DNAJC6, DNM2, DR1, DRC9, DSC2, DTX2, ECD, EGFLAM, EME2, EPC1, ETFB, EXOSC3, FADD, FSD1, GALK1, H2AZ2, HAND1, HDAC1, HNF4A, IL1B, IL4R, IPO5, IRX5, LMF1, LYZL2, MSS51, NCBP2, NEFH, NOD2, NOX4, OXT, PARD6B, PATL1, PCOLCE, PDE2A, PDE6C, PID1, PIN1, PML, POLE2, PPP1R13B, PRIM2, PRPF31, PRSS12, PSEN1, PSME4, PTK2B, PTPRE, RAET1E, RAP1B, RDX, RELN, RPL5, RSL1D1, SIRAL1, SLC2A3, SLC9A1, SMAD7, SOCS5, SRF, STMN2, SUFU, TBC1D5, TBP, TBX15, TRIAP1, TRMT10C, TRPC7, TRPV4, TWIST1, UCHL1, ULK1, ULK3, UNCX, UROC1, USP7, VNN1, WDPCP, WIPI1, YTHDF2

Column: NIHMS1554664-supplement-Sup_DataSet_4.xlsx-GO_ASD_AB-Unnamed_40
Genes (111): ADAM9, AFDN, ANK3, ANXA2, APOA4, APOC1, ARFGAP1, ARHGAP21, ATF5, ATP11A, B2M, BAG4, BBS4, BUD31, C2CD2L, CACTIN, CBLN1, CBS, CD244, CDA, CDX1, CHD5, COLQ, DDX42, DNAH1, DNAJA2, DNAJC27, EGFR, ENO3, FAN1, FASTKD3, FBXO4, FHOD3, GABRA4, GATA3, GCDH, GCSAML, GLYATL2, GNAS, GNG8, GSK3A, HOXD9, HSF1, HTR3A, ICAM1, IGFBP1, IL1R2, IL7R, ITGA4, KIF2C, KLC3, KMT2A, LAMP3, LMAN1, MPC1, MYH14, NCKAP1L, NCMAP, NLRP7, NUDT21, NUP50, OSBP2, OVOL2, PARP1, PFKFB2, PLCG1, PLPPR5, POLI, PRKAR1B, PRORP, PTEN, PTPN2, PTPRA, PTPRR, RAB27A, RAB2A, RBPJ, RBSN, RGCC, RIMS1, RIPK2, RPS3, SCN5A, SELENOS, SFPQ, SHH, SIRT5, SMARCC1, SMPD3, SNRNP70, SNX13, SNX19, SOX10, SPACA7, SPI1, SPN, SPTBN5, SPTLC2, STYX, SUGP1, TCF7, TGFB1, TGFB1I1, TLE4, TLR4, TP53, TREM2, VNN2, VSTM2L, WASF1, YWHAE

Column: NIHMS1554664-supplement-Sup_DataSet_4.xlsx-GO_ASD_AB-Unnamed_41
Genes (109): ABHD14A-ACY1, ADD2, AKAP6, ALDOC, AMBRA1, ANGPT1, AP1G1, ARG2, ARL13B, ATP5F1E, ATP6V1B2, AURKC, AXIN2, BUD31, CA4, CACTIN, CNGA1, CNOT9, CPEB1, CPT2, CXCL10, CYP3A5, CYTH2, DAG1, DCTN6, DDX17, DHX58, DNASE1, DUSP5, EDN3, EEF2K, EEF2KMT, EFNA1, ENY2, ETV5, FBXL2, FLRT3, GCH1, GFI1, GNB5, GPS2, GRB2, HAT1, HES5, HOXD10, IFT20, IL7, KIF2A, KRAS, LAMA5, LGALS9, LPIN2, LRRK2, MAP1A, MIB1, MOGAT1, MRPL9, MTOR, MYOCD, NPVF, NUBPL, P2RX7, PARK7, PARP4, PAWR, PCSK4, PDIA2, PITPNA, PLK2, PLPPR4, PML, POLR2A, PRKCZ, PRSS37, PTEN, PTN, RAB21, RBFOX2, RBX1, RPL30, SAMHD1, SCNN1A, SCT, SENP6, SIRT5, SLC12A2, SMO, SNRPD1, SORBS1, SOX4, SPOCK2, STK11, SUMO1, SUPT6H, TBC1D14, TGFB1, THOC1, TIMELESS, TMEM38B, TMEM59, TMOD3, TNFRSF14, UBE2J1, VILL, WASL, WNT5A, ZFP36L2, ZFYVE26, ZNF365

Column: NIHMS1554664-supplement-Sup_DataSet_4.xlsx-GO_ASD_AB-Unnamed_42
Genes (106): ABCA7, ACOX1, ACTR3C, ACVR2B, ARHGAP10, ATP6V0D2, ATP8A2, CACNA2D1, CARD8, CCL19, CD81, CDC42, CDKN2A, CEACAM1, CHL1, CISD2, CNTNAP2, COBL, CPSF6, CR2, CRK, CSNK1E, CTNNB1, CXCL6, CYLD, DARS1, DMAC2L, DNAJA3, DSP, ECI1, EEF1A1, EEF2K, EIF2AK4, ELL3, EP400, ESRRG, FBP1, FBXO32, FGF8, FLRT1, GABRR2, GCC2, GCSAM, GDPD3, GLE1, GSN, IFT57, IL2, JAK3, KDM3A, KDM6B, LEF1, LYZL4, MTOR, NDUFB2, NF2, NTSR1, ODAD1, P2RX4, PARK7, PFN2, PITPNB, PLCG1, PPARGC1A, PPP1R1B, PPP1R3C, PPP6R1, PRKAG2, PRKCA, PRPF31, PRRT2, PTPRQ, PYDC1, RAB7A, RAC1, RAMAC, RASAL3, RBBP8, RBM28, RBX1, RGCC, ROBO1, ROCK1, SCARB1, SEMA5A, SEMA5B, SERP1, SET, SHANK3, SIN3B, SIRT1, SKI, SKP2, SLC30A10, SOCS4, SRSF3, STX1A, TAF12, TARM1, TCF20, TNKS, TOB1, TRIM28, VPS16, XDH, ZPR1

Column: NIHMS1554664-supplement-Sup_DataSet_4.xlsx-GO_ASD_AB-Unnamed_43
Genes (102): ABL1, ACVR1, AGAP2, ALDH1A2, ANXA6, ATCAY, ATP5MC2, AURKB, BAG4, BAIAP2L2, BAX, BDH2, CA7, CACNA1D, CAPZB, CBLL1, CD36, CD46, CDC50B, CHMP4A, CIZ1, CLC, CLCN2, CLP1, COL13A1, CREBL2, CST4, CYB5R4, DCLK2, DLD, DNAH11, DNMT1, DUSP6, EIF4EBP2, EP300, FADD, FBXW5, FCN2, FERMT2, FGF18, FSCN3, FZD5, GAPDH, GATA4, GIT1, GPR18, GSK3B, H3C13, HABP4, HAPLN2, HDAC1, HGS, HLTF, HMGA2, HOMER2, HRG, HYAL2, IFNG, JUP, KANSL1, LIX1, LSM5, MAD2L2, MAPK3, MARCHF5, NAMPT, NAPA, NDUFS2, NPAS4, NRP1, NSD2, NUP43, P2RX4, PCK1, PDCD10, PER2, PFKFB2, PIP5K1B, PRKACA, PTAFR, RAB3A, RBFOX2, ROBO1, RPL5, SERPINE1, SMAD4, SMPD3, SOD1, SPHK1, SREBF1, STX7, SUDS3, TARDBP, TFR2, TMEM102, TNKS2, TNP1, TRAK2, TWF1, UNC79, USB1, VPS53

Column: NIHMS1554664-supplement-Sup_DataSet_4.xlsx-GO_ASD_AB-Unnamed_44
Genes (100): ABI2, ACD, ACVR1C, ADAM23, AGT, ALK, BAG4, BTG1, CARD16, CBLL1, CHL1, CHMP3, CLIP2, COX5B, CPSF6, CTTN, DAB2, DAG1, DDIT4, EBI3, EDC3, EGR2, EP300, EPS8, EXO5, FAAH, FAIM2, FASN, FBXO27, FH, FOXA1, GAB1, GATA3, GPR15LG, GRIN1, HCLS1, HPX, HTR2A, IFNG, IL6R, IL7R, ITGA1, KCNJ3, KDELR1, LIN28A, LIN7B, LMAN1, MAP2, MAPK8, MARK2, MCM7, MDK, MRPL49, MTMR6, NELFA, NSF, NT5C, OTX1, P2RX6, P2RX7, P2RY1, PHF21A, PICALM, PLA2G15, PLA2R1, PODXL, POP1, PRDM16, PRELID2, PSMC6, PTN, PYHIN1, RHEB, RIF1, RUVBL1, SERPINE1, SESN3, SETX, SGPP1, SGSM2, SH3BP1, SIRT2, SLC27A4, SRF, SSX2IP, STMN1, SUMO1, SYT1, THBS1, TNFRSF21, TNFSF14, TNP1, TPI1, TTLL5, TWF1, TWIST1, UBE2D3, ZGPAT, ZNF277, ZNF304

Column: NIHMS1554664-supplement-Sup_DataSet_4.xlsx-GO_ASD_AB-Unnamed_45
Genes (98): ACAP1, ACOX2, ACP4, ACTB, ADIPOQ, AFDN, APOD, ARG2, ATP11A, ATP2A3, AURKA, BRAF, CA5A, CACNB2, CAMSAP2, CAT, CCL2, CCNF, CCR7, CKB, CLTC, COPE, CPN1, CTDNEP1, CXCL12, CXCR2, CYP19A1, DHX40, DMTN, DVL1, EIF5A, ENO2, ERI1, EXT1, FBXW7, FGF1, FGF6, FOXF1, FXN, GRIN3B, H1-0, IL10, IL12A, IL23A, IL23R, KIF17, KMT2A, LAG3, LHPP, LRP6, LSM1, MACROH2A1, MAP3K3, MAPK14, MARS1, MAS1, MTCL2, NCOR1, NFATC4, NODAL, NRXN1, NSMCE2, NUCLEOLIN, NUP62, PARP1, PELO, PFKFB2, PLA2G4C, PLD1, PLD6, PPP3CB, PRDM5, PTPN12, PTPRS, PUM1, RIT2, ROCK2, RRP8, S1PR3, SLIRP, SNW1, ST3GAL4, STRC, STXBP1, SUN2, SYMPK, TAF1L, TGFB1, TMOD3, TRIOBP, TTBK1, USP10, WASL, XPO5, XRCC5, XYLB, YWHAE, ZFPM2

Column: NIHMS1554664-supplement-Sup_DataSet_4.xlsx-GO_ASD_AB-Unnamed_46
Genes (99): ABCD2, ABTB2, ACTN2, APOA5, ARNT, ARRB1, ATP12A, ATXN1, BET1, CA8, CACNB3, CAMP, CASC3, CD79A, CHRAC1, CLDN5, CLU, CPT1A, DDX5, DGKD, DNM2, ECT2, EDN2, EGR2, ERCC2, FBP2, FER, GAS6, GATA4, GJA9, GPR65, GPSM2, GRIK5, GTPBP4, H3-3B, HDAC5, HEY2, HK1, HNF4A, ICAM1, IFNG, IFT46, INO80B, INSR, IP6K2, ISCA2, ITGA1, ITGAV, JDP2, KCNC4, KDM3A, KLF4, LGALS9, LLGL2, LZTS3, MEF2C, MIF, MYH9, NCK2, NCOR2, NFATC4, NFIB, NRP2, NUDT12, PA2G4, PAEP, PDGFRB, PIEZO1, PIN1, POU3F2, PPARA, PPP1R9B, PRKCA, PTPRF, PURB, PYDC2, RANGAP1, ROCK2, RUNX1, RUVBL2, SIRT5, SLC34A1, SMC6, SNX4, SORBS1, SOX4, SPN, SPOCK2, SPTBN4, STAT5B, TBL1XR1, TH, TRIM24, TRPV4, VEGFA, VPS54, WASF1, WASF2, ZFHX2

Column: NIHMS1554664-supplement-Sup_DataSet_4.xlsx-GO_ASD_AB-Unnamed_47
Genes (97): AADAC, ABCC9, ACAD10, ACO2, ACVR2A, ADIPOR1, AMPH, ANKRD1, AP2A1, APOA5, BAIAP2, BTRC, C4BPA, CA13, CAPZB, CCM2, CD209, CDK2, CDK4, CHRNB4, COL1A1, CST3, DENND2A, DNAH1, DUSP10, EEF1AKMT3, EGF, FAM170B, GCH1, HACD3, HDAC5, HMGB2, HMGN1, IFNG, IL1B, ILKAP, IRF7, JAK3, KDM3A, KIF20A, KLRK1, LEP, LUC7L3, MAP3K12, MAPK14, MAPT, MBD2, MCM6, NCBP2, NDC80, NDUFV1, NFATC2, NFKB1, NKX6-2, NRG3, NRXN2, NUP85, OXTR, PATJ, PFKFB4, PID1, PINK1, PKLR, POP4, POU4F3, PRKCD, PRKD2, PRKDC, PRM2, PRMT2, PTPRC, RAC2, RASA1, RNF220, RNF34, RP1, RPS23, SEMA5A, SERPINB9, SIN3B, SLC30A1, SRSF7, STIL, STX1A, TAOK1, TLR4, TMOD1, TP53, TRIB2, WDR35, WFIKKN1, WIPI2, YAP1, YKT6, YWHAE, ZFYVE21, ZMYND8

Column: NIHMS1554664-supplement-Sup_DataSet_4.xlsx-GO_ASD_AB-Unnamed_48
Genes (92): ACP1, ACTR1B, ACVR2B, ADAMTS4, ADIPOQ, ADIPOR1, APOA1, APOA4, ARHGEF10L, ARIH1, C4BPB, CACYBP, CARD18, CASQ2, CRB1, CREBZF, CYGB, DHPS, DNAJC27, DRD4, DSTN, DUSP3, DYNC2I2, EFTUD2, EGR2, EHHADH, ENO4, EPHA1, ERBB4, F2RL1, FBLN1, FOXH1, GRID1, HMGA2, IL12B, IL1B, INPP5K, IRS2, LAT2, LBP, LEF1, LIG1, LMOD3, LPIN3, LUC7L3, MACROH2A1, MAPT, MLH1, MORC3, NCOA3, NCS1, NECTIN1, NF2, NPC1, NR1D1, NUTF2, ORC2, PARP1, PDE1A, PDE3A, PDPK1, PIK3CG, PNN, POLR2I, PPARGC1A, PRPF6, PYGL, QRSL1, RASGRP1, SEC23IP, SEMA6A, SIRT3, SKI, SLC2A4, SMO, SMPD2, SNAI1, STMN3, TCP11, TERT, THBS4, TLR2, TMEM198, TNFRSF11A, TRPA1, TULP3, USP19, VEZF1, VPS51, XRCC1, ZPR1, ZW10

Column: NIHMS1554664-supplement-Sup_DataSet_4.xlsx-GO_ASD_AB-Unnamed_49
Genes (91): ACY3, ADD1, AEBP2, ARRB2, ASCL1, ATP8B1, BAIAP2L2, BBS2, CAMK2D, CAPRIN2, CBL, CGAS, CHKA, CLASP2, CNTF, COQ3, CREB1, DAB2, DEFA4, DHX9, DNAH6, DNAJC2, DNASE2, DSC2, DYNC1I2, E2F1, EEF1E1, EFTUD2, EPHB6, FAP, FGF1, FRG1, FZD9, GBF1, GCHFR, HCK, HEYL, HK2, HPN, IFT43, IL12RB1, KCNJ5, KDM5A, LPIN1, MPDZ, NFATC4, NIPSNAP2, NOC2L, NRP1, NUP93, OVOL1, P2RX7, PARK7, PECR, PLA2G10, POMC, PPARA, PPARD, PRKAG3, PRKAR1A, PTPN11, PTPN7, RASAL2, RBBP8, RDX, REN, RRP7A, SECISBP2, SIRT5, SLC8A1, SNAI1, SOX4, SPRED1, SRM, STAT5B, SUMO1, SWAP70, SYMPK, SYNJ1, TAOK2, TBX1, TFDP2, TTBK2, UQCRFS1, UROS, USP47, VGF, VPS26B, WNT5A, YOD1, ZBTB7B

Column: NIHMS1554664-supplement-Sup_DataSet_4.xlsx-GO_ASD_AB-Unnamed_50
Genes (88): ABCG8, ABHD17B, ABL1, ACP2, ACVRL1, ADAM9, ADCY2, ANXA1, APOB, BAHD1, BCL2L12, C5AR2, CACNA1A, CACNA1C, CDH9, CKS1B, CTH, CYP1B1, CYP4A11, DAO, DEFB1, DHX15, DNM1L, DUSP11, ECT2, ETFDH, FOXP1, FRY, FZR1, GNB1L, GOSR2, HABP4, HACD4, HES5, HSH2D, ICAM1, IL2, IL6, IMPDH1, ING2, IQCF1, JAG1, KCNA5, KCNS1, KHDRBS1, KIF21B, KIF22, LEP, MAPK14, MYOCD, NACC2, NECTIN1, NEFH, NFE2L2, NKX2-2, NOD1, NR4A3, PANK2, PARK7, PASK, PCBD2, PCID2, PHF21A, PLA2G4A, POLR2A, PYGB, RBBP8, RNF111, RPA3, RPL23, SCN5A, SCP2, SHC1, SLC12A3, SOX4, SPTA1, SPTBN4, SULF2, SUPT20H, SURF1, TAL1, TMOD2, TRIM58, TTC21B, UVSSA, VPS9D1, VTI1A, ZFP36L1

Column: NIHMS1554664-supplement-Sup_DataSet_4.xlsx-GO_ASD_AB-Unnamed_51
Genes (88): ABCA12, ADA, AHNAK2, AHR, AKT1, ALDOA, ANGPTL3, ARHGAP15, ASIP, BCL2L12, BMP2, CADM1, CCNE1, CD209, CDK4, CFL2, CHAC1, CHPT1, CREB3L1, CRIPTO, DDX25, DDX43, DNMT3B, DVL1, DYNLRB1, FBXW8, FER, FLT1, FZD5, GLS2, GNB1, GOSR1, HDAC11, HTD2, IL1A, IL1R1, KIF17, KLF5, LGALS1, LPXN, LY86, MAP2K1, MECR, MFN2, MKKS, MTF2, MTOR, MYC, NPLOC4, NRARP, NRN1, NT5E, PADI2, PARK7, PCDHB3, PER2, PHB1, PLXNA4, POLD2, PRDX6, PTPRJ, RAC1, RBFOX2, RFESD, RNASE7, ROBO1, RPA3, SAP18, SH2B2, SHANK1, SLC6A15, SMAD4, SOD1, STXBP3, TEK, TFPT, TMEM87B, TOPAZ1, TPGS1, TRPM4, TRPV4, TSG101, TTBK2, WDFY1, XPO5, XPO7, YEATS4, ZBTB16

Column: NIHMS1554664-supplement-Sup_DataSet_4.xlsx-GO_ASD_AB-Unnamed_52
Genes (88): ACTG1, AHI1, ALB, ANGPTL8, ANO1, APEH, ARHGAP28, ARPC3, BEST3, BIRC6, CDKN1A, CEP85, CORO1C, CPEB3, CPNE3, DDAH1, DLG1, DLX1, DNAJC2, DNAJC9, DNTT, DOCK8, DUSP15, DYRK1A, DYRK2, EDN1, EXOSC3, FBXO39, GDA, HAO2, HDGFL3, HSPA2, HTR2A, IL12B, IL6, IMPA1, KDM5B, KIF14, KMT2A, LALBA, LAMP1, LIN7B, LPCAT3, LPXN, MAGOHB, MCOLN1, MEIOC, MSH6, MTF2, MYOD1, NES, NFATC4, NTPCR, NUDT19, OVOL2, PARK7, PATZ1, PFKM, POLD2, POLE, PRKCD, PTK2B, PTPRM, RAB6B, RANGRF, RGS11, RHOT1, RSL1D1, RYR1, SCARB1, SCN1A, SETDB1, SHANK3, SIRT3, SKI, SLC39A10, SMARCA2, SUN1, THBS1, THOC6, TMF1, TNP1, TRIM68, UBE2I, URI1, WHAMM, WNT5A, ZEB1

Column: NIHMS1554664-supplement-Sup_DataSet_4.xlsx-GO_ASD_AB-Unnamed_53
Genes (84): ABCB11, AGTR1, AKAP9, AREG, ATP5F1B, ATXN1L, BAG4, BCAS2, BMERB1, BMP6, CCDC136, CCN3, CDH2, CEACAM1, CFHR5, CPSF6, CTDSPL2, DNAH7, DNAJC10, DOK5, DYRK1B, EIF4G1, ESRRB, F12, FABP3, FOXH1, GCK, GPLD1, GRM6, GYS1, HDGFL3, HIP1R, HMGA2, HRAS, HSP90AA1, IFT22, ITGB2, ITPKA, KIF14, KLHL11, KLK3, KMT2D, KPNB1, LMO7, MIF, NBN, NCR1, NDUFV2, NEURL1, NOS1AP, NR0B2, NRP2, NUP153, OXTR, PDE4D, PID1, PIN1, PLPPR5, PPP3CB, PRDM12, PTPN14, RAN, RAP1A, RAP1GAP, RHOBTB3, RNASE3, RPS19, SIRT4, SKI, SLF2, SMO, SNCA, SNX10, STX1A, SUN3, SVBP, TARBP2, TNKS2, TSC1, UBE2H, UHRF2, UNC13D, WDR35, XBP1

Column: NIHMS1554664-supplement-Sup_DataSet_4.xlsx-GO_ASD_AB-Unnamed_54
Genes (85): ARHGEF1, ATP5MC3, ATP8B1, BCHE, BMP4, BRAF, C12orf57, CA12, CCL21, CETP, CFHR4, CPB2, CREB1, CRH, CRHBP, CTSC, CXCL12, DCPS, DNMT1, DPYSL3, DYNC2I2, EEF2K, EIF5A, ELK4, ELL3, ENG, ERBB2, ERF, FBH1, FBLN1, FBXL7, FPR2, FXYD1, GAR1, GHSR, GLRX5, GPI, HHEX, HOXD10, ITGB1BP1, KCNC1, KCTD6, KDM5B, KIF1C, LATS1, MAD2L2, MAPK15, MMP10, MPP2, MSH2, MUL1, MYH9, MYOG, NACC2, NECTIN2, NRG1, PAWR, PER2, PLCB2, PLPPR4, PPA2, PRKAR1A, PRPF3, PTPN11, PTPRK, PTX3, RASA1, RNASE6, SCN2A, SERPINB4, SHANK3, SLN, SMARCA5, SUN1, TANC1, TARDBP, TBC1D10B, TGFBR2, TMEM176B, TNFSF10, TRPS1, TRPV4, USP7, VWA2, WNT5A

Column: NIHMS1554664-supplement-Sup_DataSet_4.xlsx-GO_ASD_AB-Unnamed_55
Genes (83): ABAT, ACADL, AK9, AKT2, ARRDC1, ATAD2, BATF, BMP6, BTBD9, BUD31, CALR, CCN1, CD46, CNR1, CPEB4, CRYAB, CYP7B1, DLL4, DLX5, DNAJB2, DNAL1, DUSP6, ECD, EPHA4, FBXL4, FLT3, GABRB2, GATA2, GLRA1, GPSM2, GTF2H1, IL1B, IL2, ITCH, KCNA5, KIF1A, KIF3C, KLRK1, LAMB2, LHCGR, LMOD2, LPXN, MEN1, NSFL1C, NXT1, OPRK1, PDS5A, PGF, PINK1, PKD2L1, PLCB1, PLK1, PLSCR4, PPFIA1, PPP1R12B, PPP6R3, PRKCB, PTBP2, PTGDS, PTGES3, PTPN6, PTPRR, RANBP3L, RNASE8, RNF17, SAP18, SCFD1, SIRT1, SLA2, SLC12A1, SLC2A1, SNAP25, TAF3, TAF4, THBS1, TIMM17A, TJAP1, TNFRSF10A, WASF2, WASHC2C, WDR35, XDH, ZC3H12A

Column: NIHMS1554664-supplement-Sup_DataSet_4.xlsx-GO_ASD_AB-Unnamed_56
Genes (82): ABCB1, ADAM10, AEBP1, ALDH1A2, ANO8, ARG1, ASIC2, BARHL2, BMAL1, BSPRY, BST1, BTBD6, CBL, CCAR2, CCNE1, CEACAM1, CFHR5, CITED2, CLOCK, CREB1, CUEDC2, DBN1, DNAJC10, DNASE1, DPYD, ETFB, F11R, FHOD3, FOLR1, GTF2H3, H2AX, HK1, HNRNPC, HOOK1, ID4, IL10, IMPA2, INSR, JAK2, KIF18A, LIN7A, LMBRD1, MAP1S, MDM2, MED1, NCOA3, NFATC2, NOS3, NR3C1, NR4A3, NRG1, NTAQ1, NTRK2, OPTN, P2RX5, PDE1B, PLA2R1, PLCE1, PTPRD, RBBP4, RFC5, RNF207, SDK1, SELP, SEMA5A, SLC5A7, SNX5, SRRM1, SUN5, SYF2, TBC1D10C, TBX1, TGFB3, TMOD3, TNR, TRPM4, TWIST1, UBE2J1, WASHC2C, WASL, WT1, ZNF366

Column: NIHMS1554664-supplement-Sup_DataSet_4.xlsx-GO_ASD_AB-Unnamed_57
Genes (82): ABCD4, ANO1, ARHGAP35, BRIP1, BUD31, C5AR2, CAD, CAP2, CD81, CFL1, CIB1, CLEC12B, CNR1, COL1A2, CTBP1, CXCL6, CYP19A1, DAG1, DCAF4, DNAI1, DPY30, ECHDC2, ENDOU, EREG, ESRRB, FBLN1, FBXO17, FGF2, FOXA1, FTH1, GNPAT, GSK3A, GTPBP4, HYOU1, IL12RB1, INSR, ITGA4, KNG1, LHX3, LPGAT1, LYN, MAP1B, MDM2, MTNR1B, NECTIN1, NTAN1, NUS1, ODC1, PCDH15, PER1, PINK1, POLR2D, PRKD1, PSEN1, PSMC5, PTPRF, RAB6A, RCVRN, RPH3A, RUNX1, SEC24A, SLC30A10, SLC46A1, SMAD3, SMAD7, SMARCC1, SMO, SMOC2, SMUG1, SNAI1, SORL1, SPACA4, STC1, SUMO1, TCHP, TINF2, TLE4, TTC5, TYW1, UBASH3B, VAMP8, VILL

Column: NIHMS1554664-supplement-Sup_DataSet_4.xlsx-GO_ASD_AB-Unnamed_58
Genes (80): ACACB, ACE, ARRB1, ATP5MC1, BLOC1S1, CALR, CASC3, CD40, CD59, CD80, CLOCK, CORO1A, CORO1C, CTDSPL2, CX3CR1, CXCL9, DDX18, DEFB103B, DLG4, DROSHA, DSTN, EIF2B5, EPS8, ERGIC1, GATA5, GHRL, H3-3A, HELLS, HRG, HYAL3, IL1B, IL23A, KIF16B, LEF1, MARVELD3, MDM2, MSH2, MTOR, NFS1, NR4A2, NR4A3, ODF2, OPA1, PARK7, PCID2, PDLIM1, PFKFB2, PGLYRP3, PLCZ1, PLK3, PML, PMPCB, PRPF3, PRUNE1, PTPN11, PTPRC, PTPRN2, RAB29, RAB38, RAC1, RAD50, RBM25, RFC5, RTN4, SCUBE1, SH3GL2, SHANK1, SMAD3, SMARCC1, SPTBN2, STAU1, TEX14, TLE4, TLN2, TRIM28, UBE2O, UNC119, VAMP8, XRCC5, ZBTB7B

Column: NIHMS1554664-supplement-Sup_DataSet_4.xlsx-GO_ASD_AB-Unnamed_59
Genes (80): ACSL3, ADPGK, AHI1, AKR1B1, ALOX15, ANGPT1, ANXA1, BARD1, BMPR2, CAMK1, CAPZA3, CAT, CD53, CD80, CDC123, CDC20, CLDN1, CNOT2, COL7A1, CPEB4, CRTAM, CTNNB1, DAG1, DEFB114, DNAH8, DNAJA3, DUSP10, DUSP2, FGFR1, GAK, GATA3, GSK3B, HOMER1, INSR, KCNMB4, KDM4C, KIF11, KIF13A, KIF9, KMT2D, KNL1, LDLRAP1, LEP, LGI1, LOXL3, NR1D1, NRF1, P2RX1, PDGFRB, PEBP1, PENK, PGLYRP2, PHETA2, PIK3CA, PLCG1, PPP3CA, PRKAA2, PTPN6, RAC2, RTEL1, RTF1, SERPINE2, SIN3B, SLA2, SMAP2, SMNDC1, SORD, SPP1, SRM, STRN3, SYF2, TAF4B, TAL1, TMEM14A, TNFSF11, TRAK2, TRPV4, XCL1, ZNF277, ZP3

Column: NIHMS1554664-supplement-Sup_DataSet_4.xlsx-GO_ASD_AB-Unnamed_60
Genes (79): ACP1, AMDHD2, APOA2, BET1L, BMI1, BRAF, CACNA1H, CCND3, CCR2, CD34, CDCA3, CGN, CIT, COL3A1, CPSF6, CRHR1, CSK, DYNLL1, EDN1, EMX1, EPHA4, EYA3, FDX2, FOXC2, FRZB, GAB1, GNAS, GPX1, GUF1, HEY1, HK2, HNF1A, HYCC1, ICE2, IL1B, IMPA2, JAG1, JUP, KCNK1, KIF23, KIF25, KPNB1, LBP, LEF1, LHX3, MAP6D1, MYPN, NFYB, NR4A2, NSL1, NT5C, PCDH17, PIBF1, PITPNM1, PLA2G4A, PRKAG2, PTPN22, RBBP4, S100A7, SIRT1, SLC9A1, SMC5, SOX2, SRC, SSB, SSC5D, SUFU, SYCP3, TANC1, TFG, THBS1, TMBIM6, TNR, TP53, VANGL2, VPS13C, WBP4, WNT11, XRN1

Column: NIHMS1554664-supplement-Sup_DataSet_4.xlsx-GO_ASD_AB-Unnamed_61
Genes (79): ABCG1, ABI2, AGMAT, ARRB2, ASPH, ASRGL1, ASS1, ATG9B, AXIN2, BOLL, CCR7, CD276, CD36, CDC25C, CHRND, DOCK7, DUT, EML2, EXOC1, F2, GATA3, GIPC1, GLRX3, GLUL, GORASP1, GP6, GRB2, GSTP1, HDAC11, HIP1R, HK3, HNRNPA2B1, IFT172, IL12B, INTS2, ITPKB, KANK2, KIF16B, KLHL22, LGI4, MAD2L2, MED13, METAP2, MGST2, MSX1, MYOCD, MYOD1, NOL3, NUP54, PCDH8, PDCD6, PDZRN3, PINK1, PKP4, PLAG1, PMAIP1, POLE4, PRKN, PRMT6, PTPN7, RAPGEF2, SGK1, SHLD2, SIN3A, SLIT2, SMAD7, SNX19, SOX17, SPTA1, SPTBN1, SRC, SYNE3, TARBP2, TDP2, TLR6, TRIM25, TWIST1, VDAC3, WASF1

Column: NIHMS1554664-supplement-Sup_DataSet_4.xlsx-GO_ASD_AB-Unnamed_62
Genes (78): ABITRAM, ACADM, ACP4, ADGRB1, AKT1, ANKFY1, ARFIP1, ATP6V0A2, BLK, BTG2, CCT4, CITED2, CNOT6, CTDSPL, CXCL14, DDRGK1, DDX24, DHH, DNAJA1, DNMT1, DUSP23, DYNC2LI1, DYNLRB1, ENY2, EREG, ESCO1, GALK1, GNA11, IL1B, IL4, IL7, IST1, JAKMIP1, KCNA1, KIF21B, LDLRAD4, LILRB2, LMAN2L, MAP3K3, MAU2, MBD4, MDFIC, MECOM, MED31, MLX, NCOA3, NECTIN1, NKX2-1, NQO1, NR1D1, OLIG1, OSBPL8, PDXP, PERP, PEX14, PFN4, PIWIL2, PLA2G2D, PPM1D, PRKAA2, PRKCD, RBBP4, RITA1, RNF125, RTN4, SCN1A, SLC1A3, SLITRK3, SMARCB1, SNCA, SNRPB, SUFU, TEX14, TMEM100, TMOD3, TTYH3, UCHL1, UCN

Column: NIHMS1554664-supplement-Sup_DataSet_4.xlsx-GO_ASD_AB-Unnamed_63
Genes (77): ANXA1, APOA1, APOH, ATG14, ATP6V0C, BBS4, CBX4, CCN3, CEACAM1, CLPTM1, CTNNB1, DHX32, DNAJA1, DOCK9, DROSHA, EN1, ENO3, EREG, EXOC8, FLRT3, GATA4, GDF9, GHRL, GPR65, HNRNPR, IL5, IMPACT, IVD, KLC1, LBH, LDLR, LMOD2, LPXN, LRAT, LRRK2, MAD2L2, MBD3L1, MDM2, MED13, MRPL30, MTDH, NLRP10, NRBP1, NUP58, PDIA2, PGAM2, PLA2G2D, PLA2G7, PLPP5, PM20D1, POU3F2, PPIP5K2, PPP1R15A, PRKACB, PRKDC, PTK7, PTPN13, RAB1A, RARA, RFC5, RPL11, SAP30, SCN2A, SERP1, SLC11A2, STRN, TAF4, TBXT, TLR5, TMEM97, TNFSF13B, TRIOBP, TWF2, YLPM1, ZBTB1, ZEB2, ZNF593

Column: NIHMS1554664-supplement-Sup_DataSet_4.xlsx-GO_ASD_AB-Unnamed_64
Genes (74): ABHD2, ADGRE2, ALDOC, APOA1, APOC1, ARG1, ARRB1, CACNA1A, CCND1, CLTC, CSK, DDX5, DHX38, DHX9, DYNC2I1, DYRK3, EFR3A, EIF4EBP1, ESAM, F11, FBP1, FLRT1, GABRB3, GATA5, GFPT2, IL1B, INPP5E, INSIG1, LARP1, LEF1, LRPPRC, MRPL40, MT3, MTMR14, MYH7, NF2, NTAN1, P2RX3, PGLYRP4, PHB2, PHETA1, PICK1, PKIB, PLPPR1, POR, PPP1R15A, PRKAR2A, PRKD1, PTBP2, PTPRF, RAD50, RALY, RASAL1, RASAL3, RBM25, RBPJ, S1PR1, SAP30L, SELENOK, SELENOS, SHH, SLC35H1, SMAD1, SMAD4, SMG7, SOS1, SPTBN1, SUSD4, SUZ12, TARDBP, TIMELESS, TIRAP, TREM2, TRPV1

Column: NIHMS1554664-supplement-Sup_DataSet_4.xlsx-GO_ASD_AB-Unnamed_65
Genes (73): ABCA1, ADAM15, ANGPTL3, ANP32B, ARL3, ATOH8, ATP2A1, AXL, BAX, BCL6, BECN1, C12orf57, CACNG8, CDC25A, CEP131, CNR1, CRY2, CTSH, DCTN1, DLG5, DNM1L, DNMT1, DUSP6, EBI3, EPHA4, GIP, GPR21, H2AC25, HDAC11, INPP5E, ITGA4, KDSR, KIF18B, KIF1C, KL, LCE3A, LDLR, MAPT, MLX, MTOR, MYO3A, NEK2, NOLC1, NUP98, OGG1, P2RX7, P3H4, PIN1, PROC, PSEN1, RAC1, RAC2, RBP4, RHBDD1, RNF138, SEC14L2, SMAD2, SMNDC1, SMYD2, SNRPN, SPRED1, SYNPO, TGFBI, TKFC, TP53, TRIM5, TSPO, TULP1, UGDH, USP16, VCP, VEGFC, ZMYND15

Column: NIHMS1554664-supplement-Sup_DataSet_4.xlsx-GO_ASD_AB-Unnamed_66
Genes (73): ADAM17, APOE, ASAP3, ASCL1, ATN1, BEST4, CAMK2G, CAPZA1, CD180, CENPF, CEP131, CIDEB, CLIC4, CTDSPL2, CX3CR1, DEFB128, DLGAP3, DMRTC2, DTX1, DUSP7, EID2, ENPP1, FKBP15, FRMD4A, GUCA1B, H1-0, HADH, HDAC5, HES1, HES5, HNRNPK, HSD17B4, IMPA1, INHBA, KALRN, KIF1A, KPNA1, LBP, LRRC4, LSM7, MICALL1, MYO9B, NKD2, NOS1AP, NUDT21, NUP107, PARK7, PHB1, PIN1, PLBD1, PLCH2, PLK4, PPARGC1A, RALB, RAN, RCOR1, RIPK2, RPUSD3, RTRAF, SAP30, SLC13A1, STOML2, SYNPO2, TGFB1, TMEM131L, TNRC18, TOPORS, TP53BP2, TPGS1, TRIM9, WASF1, WBP4, ZNF593

Column: NIHMS1554664-supplement-Sup_DataSet_4.xlsx-GO_ASD_AB-Unnamed_67
Genes (72): ABITRAM, ACVR1C, AMPD3, ANKRD1, APOC1, ARHGAP28, ARHGEF2, ATP5F1B, ATP5F1C, ATP8B1, BARD1, BMP7, CALCOCO2, CFL1, CMPK2, CXCL13, DDX17, DEFB132, DLL1, DMRTC2, DOCK7, E2F8, FABP3, FASN, FNTA, GALR1, GAPDH, GDNF, GPAA1, GRM6, GSN, GZMA, H3C13, HAUS8, HCFC2, HHLA2, KCNA10, KDELR1, KLB, KLHL12, KLK8, KLRK1, LSM4, NBN, NCK1, NECTIN2, NFKB1, PABPC4, PACSIN2, PANX3, PHACTR3, PLCB3, PLG, POLR2D, PPP3CA, PPP4C, PTPN9, RBPJ, RPA2, SAP30L, SIRT3, SLF1, SMAD4, SNCA, SOD1, SPRY2, SPTBN4, SRF, STMN3, TARDBP, TGIF1, XRN1

Column: NIHMS1554664-supplement-Sup_DataSet_4.xlsx-GO_ASD_AB-Unnamed_68
Genes (70): APOH, ARRB1, ASPG, AVP, B4GALNT1, CCN2, CCND1, CFL1, CHRNB2, CNIH3, DMC1, DMRTA2, DNAJC6, DNMT3B, DPF2, FIP1L1, GMIP, GRK7, H2AC20, HBB, HOXA7, ING2, INPP1, JAK3, JUN, KIF3A, KLF4, LCE3B, LDHC, MTOR, NCBP2, NCOA7, NR1H2, NUP210L, NUP54, PDE1B, PDX1, PEX14, PFKFB2, PGM5, PINK1, PNPLA3, PNPLA8, PPP6C, PRDM16, PRELID1, PTGES3, PTK2B, PTS, RAB11FIP4, RARA, RASA1, RELB, S1PR1, SEMA5A, SERPING1, SLC27A5, SNRPA1, SPOP, SSH3, SSX2IP, TAF5, TENT4A, TTBK1, TUT4, UBE2V2, UNC13A, UVRAG, VDAC1, ZAP70

Column: NIHMS1554664-supplement-Sup_DataSet_4.xlsx-GO_ASD_AB-Unnamed_69
Genes (70): ADAM8, ADCYAP1, ANKRD17, ATP5MG, BCL11A, CLDN17, CNTF, CRY2, DMBT1, DUSP1, EIF4E, EPHA1, FCER2, FHL5, FKBP1A, FOXC2, FSHB, GNAT1, H2AC21, HADHB, HAVCR2, IL6R, INHA, IPMK, JUP, LARP4, LGALS3, LILRB2, LMNB1, MAGI2, MAP1B, MEN1, MEPCE, MRPL15, MTF2, MYD88, MYH9, NCF4, NDNF, NDST2, NT5E, NUP58, PDXP, PIK3CG, PTPN14, PTPRM, RGS1, RPL24, RTF1, SARDH, SCN1A, SEC16B, SHANK1, SIN3A, SLCO1A2, SMG7, SNAPIN, SPAG16, SPEF1, SPOUT1, SSRP1, TACR1, TJP2, TRIAP1, TRPV4, TSHZ3, TYRO3, VDR, VPS4A, WNT1

Column: NIHMS1554664-supplement-Sup_DataSet_4.xlsx-GO_ASD_AB-Unnamed_70
Genes (71): ABI2, ACER1, ACTR10, ALDH2, APOH, ARL2, ARV1, ATM, C1QL1, C9orf72, CACNA1A, CAST, CBX5, CD36, CDK4, CHD3, CLEC4M, CRB2, CRIPT, CTNNBL1, CXCL5, DBH, ELANE, ERBB4, ERI3, EYA4, G6PC2, GLRA3, GNA13, GORASP1, GPD1, GRB2, HADH, HAND1, HEG1, HTR2B, IGFBP2, INPP1, IRF1, LFNG, LIG4, LYN, MAPK8IP1, MAPRE1, MICAL3, MORF4L1, NCOA1, NUDT15, P2RX7, PARP16, PCDH1, PDE4D, PLEK2, PPARG, PSMC6, PTK2B, PTPN2, RBBP6, RPS3, RSAD2, SEC22A, SHANK2, SKOR1, SMYD2, SOX4, TMEM108, TMF1, TP53, UCN, UPF2, WDR48
